Paper: PMC9119747
Gene lists read by software from the paper's tables and supplementary files (Rummagene). Names were converted to human gene symbols, whatever the organism studied; row order is not kept.

Column: CMMM2022-4914727.pdf-6-PTGS2
Genes (10): GPR84, DPT, AKR1C3, IL1B, SLC3A2, HYOU1, RHOJ, PDK4, SLC14A1, IL7R

Column: CMMM2022-4914727.pdf-7-KRTAP1
Genes (8): ABCA6, PDK4, AKR1C3, RGS4, CDH6, ITGA8, TXNIP, RHOJ
